Paper: PMC3525578
Gene lists read by software from the paper's tables and supplementary files (Rummagene). Names were converted to human gene symbols, whatever the organism studied; row order is not kept.

Column: pone.0051865.s007.xlsx-aFSHD3_TE-Unnamed_1
Caption: **Table S3**  Quantitative proteomics data for dFSHD12_TE/NE and aFSHD3_TE/NE analyses. Quantitative data are given for proteins for which an H/L ratio greater than 1.3 or lower than 0.8 was observed. AC: UniProt accession number; Hugo Gene symbol; Protein name; H/L: fold change; SD: geometric standard deviation; #: number of peptides used for quantification; T. Test: statistical significance assessed by Student’s t-test (*: p<0.05). These proteins were classified using the DAVID database (functional annotation charts, GOTERM_BP_FAT) and categories with a significant p-value (Ease Score) are indicated in the last column. The proteins with a fold change >1.5 are highlighted in red, >1.2 in pink, <0.7 in green, and 0.7–0.8 in light green. TE: total extract; NE: nuclear extract.(XLSX)  Click here for additional data file
Genes (38): ASPH PSAP PBXIP1 XIRP1 MYH3 MYL1 SPTBN1 MYH9 HTRA1 MYBPH VCP SNRPD1 FLNA EHD2 MYH8 TRIM72 SERBP1 THBS1 SORBS2 TMEM41B HLA-A MYL11 ALPL MYDGF CALD1 THY1 MYH7 YWHAE MYH1 FN1 TNPO1 SPTAN1 MSN TTN TNNT2 NES CLIC4 IDH2

Column: pone.0051865.s007.xlsx-aFSHD3-NE-Unnamed_1
Genes (35): TTN CALD1 CORO1C TRIM28 CKAP4 VIM LIMA1 RBM14 SEC61B NUMA1 HSPG2 YBX1 ACIN1 H2AZ1 MYH7 MYL6 MYH3 PAWR SYNPO2L ILF2 THBS1 HNRNPR FN1 MYL11 SPTAN1 MYL12B MYL6B MYH2 FLNA MYL9 MSN YWHAE MYH9 HNRNPL MYH8

Column: pone.0051865.s007.xlsx-dFSHD12_TE-Unnamed_1
Genes (28): CAVIN4 PRDX1 PABPC4 DBN1 PKM SERINC1 AHNAK MYBPH H2AJ H4C1 PDLIM7 TUBB PDCD6IP TUBA1A LMNB1 CD63 PBXIP1 HSPD1 COL1A1 CRYAB EEF1D GNB4 CD82 EIF3B THY1 HNRNPM DECR1 CTSD

Column: pone.0051865.s007.xlsx-dFSHD12_NE-Unnamed_1
Genes (30): MYH8 SYNPO2L SF3B2 BASP1 HNRNPU PPIB CHD5 YWHAB SFPQ PDLIM3 MYL4 MAP1A DNAJB4 SORBS1 PRPF19 MYH9 CORO1C ACTC1 MPRIP ACTB HNRNPA0 TRIP6 TRIM28 TOR1AIP1 RUFY4 SEC61B NUMA1 RALY HTRA1 ZCCHC2

Column: pone.0051865.s008.xlsx-Table_S4B-Gene
Caption: , **Table S4**  Quantitative proteomics data (A) and bibliographic information related to myosin heavy (B) and light (C) chain isoforms. (A) AC: UniProt accession number; Score: -10*Log (P), where P is the probability that the observed match is a random event; H/L: fold change; SD: geometric standard deviation; #: number of peptides used for quantification; *: statistical significance assessed by Student’s t-test (p<0.05). The proteins with a fold change >1.5 are highlighted in red, >1.2 in pink, <0.7 in green, and 0.7–0.8 in light green. TE: total extract; NE: fraction enriched in nuclear proteins. (B) Information related to myosin heavy chain (MYH: upper panel) types, functions and mutations as given in the UniProt database and in [57]. The role of the non-muscle myosin MYH9 in myoblast differentiation was described in [58]. (C) Biological processes that involve myosin light chains (MYL: bottom panel) were identified in the UniProt database (Gene Ontology annotation).(XLSX)  Click here for additional data file
Genes (6): MYH9 MYH8 MYH7 MYH3 MYH2 MYH14

Column: pone.0051865.s008.xlsx-Table_S4C-Gene
Genes (6): MYL9 MYL4 MYL6B MYBPH MYL6 MYL1

Column: pone.0051865.s010.xlsx-NE_vs_TE-GENE
Caption: Text S2, **Table S6**  Raw data: analysis #P2 and #P3.(XLSX)  Click here for additional data file
Genes (856): CYB5R3 GPC1 SERBP1 SERPINE1 COPS4 KRT10 MYH13 PRDX4 FARP1 HNRNPK SNRPC TPM1 PGAM2 MYRIP NPC2 BAG3 NPM1 H4C15 CLTC PEA15 MYL9 SOX5 DAZAP1 ILF2 HSPD1 POLDIP3 RHOA EPHX1 BAZ1B COL1A1 GNB1 RPL8 H3C7 SLC25A5 ACTN4 CLIC4 SEC22B BCLAF1 SF3B5 RPL18 SORBS1 RPL12 SUN2 RPS12 PDCD11 NARS1 HDLBP SF3B1 NT5E CAND1 CANX BIN1 EMD ATP5F1C DST TALDO1 VDAC2 P4HA2 PDLIM5 ALYREF LASP1 MYOF AHNAK2 RPS27L NCEH1 CALD1 PALLD RPS14 H2AC1 RTN4 EIF3D HSD17B10 RPL36AL PSMA5 CLCC1 COPG1 MED15 SPTBN1 RAI14 HNRNPA2B1 DDOST CSTF1 DEK SEC24C TPM4 HNRNPF LDHB NHP2 RAB7A HSPA9 AHNAK PML PSMA1 MYPN HSP90AA1 PPIL1 PSMD1 LUC7L3 CSRP2 SPTAN1 PES1 EIF4A2 NGFR IGFBP7 SNRPF RPS28 NUFIP2 RPL27A HNRNPDL YBX1 AP2A1 MYO18A TRIP6 CDC42BPB HNRNPA1 UQCRC2 SFXN3 PTTG1IP YLPM1 RPL5 PSMA2 GRN RPL11 ANXA2 EIF3A NUDT21 G3BP2 UBR5 PGK1 TUBB UTRN SRSF3 IARS1 RPS3 SAFB CTSB NBR1 RAN EIF5B MAPRE1 CORO1B SNRNP200 COL6A3 VCP DECR1 ZNF512 HBB YBX3 RPL32 H2AC21 H2AC7 PCBP2 LRP1 HOMER3 RPL6 RPLP2 TPM3 PQBP1 RPL29 FKBP10 CD99L2 SEC61A1 RPL4 ATP5F1A TCP1 ALB BASP1 SPTBN5 SART1 CCT5 MRC2 FHL2 PSIP1 KGD4 PDLIM3 COL5A2 GLS SEC61B RPL38 RAB2B RRBP1 PDIA3 HNRNPH1 POP1 CCDC32 MYO6 HSPA1L PARP1 RAD23B NOL6 ARF1 KRT72 LAMP2 DDX39B MYH9 PSPH ATP5PD CALU POLR2H MYO1B SPARC NUDT7 RPL7L1 ACIN1 DTNA TES WDR43 COPB1 CAV1 HNRNPUL2 DDX23 DYNC1H1 FKBP3 TRIM72 RPL24 RHOC TLN1 ESYT1 BAG2 KDM2B RPS18 OAT CAP2 AHCY SF3B3 PRPF19 KHSRP PSMC4 SCP2 RPS11 COL1A2 DDX3X RPS23 GNB2 ACO2 SF3A2 ECHS1 ATP6V1A ACTN2 TAF15 SNRPD1 EEF1B2 PRMT1 U2AF1 SCCPDH RPS25 TNNT2 GIPC1 RPS4X PRPF8 CAVIN1 TMED10 RPL10 SRSF7 COL11A1 BOP1 CTTN NCAM1 KHDRBS1 TNNT1 SEC23A LSM2 ERP44 RAB11B PDHA1 BCAP31 RTN3 VCL UCHL1 PPP1R12A LAMC1 DCTN1 CORO1C PSMC6 MTHFD1 SERPINH1 H2AZ2 UBQLN2 KRT9 TUBA1B SCO1 ACTR1A HSPA1B CHD4 MARCKS HNRNPA0 ACAA2 EFTUD2 HNRNPH2 CCT4 PPP1R9B ATP5PO MECP2 CSRP1 DYNLL1 SNU13 DNM2 CSTF3 RNH1 HSP90AB1 ACSL3 CDC5L TPI1 DNAJB11 PPIB GAPDH YWHAE SSB TMPO TPT1 RPL27 ACTL6A ATP5F1B RPS8 RCN1 HLA-A S100A10 CAVIN3 PPP1CB FUBP3 RPN2 CCAR2 MPRIP LRRFIP1 HSPB3 DKC1 FXR1 RAB1B USO1 UTP18 HMGN3 NAP1L1 RRP1B EEF1G PSMD14 MAP1B RPL19 TUBB3 SNRNP70 ALDH1B1 SET PPME1 HNRNPUL1 FLNA ATP1A1 MYL4 ZYX HRC GLIPR2 COL6A1 PGRMC1 CCT6A MDH2 YWHAG PYCR2 PRDX3 AP2B1 RPS3A RPL22 SEPTIN5 WBP11 LMNB2 MACROH2A1 F13A1 THRAP3 CAVIN2 DYSF AIMP1 VASP SMU1 CSTF2 MYH6 SEC13 RAPH1 ADD1 TNS3 PPP2R1A RPL9 ATP1B3 RPS21 PTBP1 ABLIM3 U2AF2 MYL1 PURB RPL17 EPS8 RSL1D1 MYH1 KIF5B POLR2B PALM2AKAP2 HYOU1 TNPO1 FLNB MAP4K4 PLEC PDHB MSN MYO1C RPL31 RAB5A SARNP HINT1 HSPG2 TCOF1 TBC1D10B TTN DHX29 SRSF1 LRRC59 H1-5 FTH1 PAPSS2 H1-2 FH ADAMTS5 RPL26 CAPZA1 KLHL41 PNN MIPOL1 TNNI1 RPN1 HMGA2 PLRG1 KRT1 ARF3 SPEN DHX9 MYL11 DDX54 CDH15 CKAP4 EWSR1 HMOX2 SPTBN2 NOMO2 FBL CFL1 TNNT3 RBM14 ETNK1 NSF SRSF11 RACK1 GANAB MYH8 PPFIBP1 GTF2I GLUD1 CYB5R1 LGALS1 LMNA TP53BP1 LOXL2 EEF1D LIMA1 ZNF326 HNRNPD STOML2 CAMK2A RPL37A VDAC3 ALDOA CHTOP CTNNB1 TEKT4 NES NNT EIF3F PSMB5 ATP5MK XRCC5 AKAP12 KRT2 ENO1 PSMD4 PSMB6 PAWR P4HB MYH7 NOP2 PRAMEF1 PPP1R18 FTSJ3 PHB2 PA2G4 STK10 ATAD3B ACTC1 EIF4G1 KIF5C MTA1 SNTB1 PSMD13 RPL7 CXorf66 NUCLEOLIN RPS20 MGST1 THBS1 HNRNPL ACTR2 PDIA4 GSN TUBA1A S100A4 PPP1CA ZC3HAV1 CTNNA1 PSMC3 NOP58 PSAP SYNCRIP CALCR PXN CCT7 YWHAQ RPS24 IQGAP1 MYH3 GREM1 FN1 NONO SF3A3 BANF1 APEX1 RPS13 PDLIM4 HBA2 UACA H2BC18 GOT2 PLOD1 SNRPD3 AK3 SNRNP40 SORBS2 TNC EEA1 JPT1 HSP90B1 RPS7 ASPH LMO7 PCBP1 IDH2 DDX21 BUB3 NOP10 EHD1 CRIP2 ZFAT ANXA5 CIC SYNPO2L HSD17B4 RPS9 UBB CCT3 TMOD3 SSR4 POLR2A SNRPE ANXA1 SMARCC1 THOC1 CFL2 CTSD ACTB HNRNPA3 PDLIM7 PSMB7 NEK7 TPM2 TAGLN2 SUN1 NEXN MYL12A CLTB DARS1 UNC119B SNRPD2 SF1 EEF2 SFPQ TNNC1 MVP CCT2 TCERG1 CAPNS1 THY1 HNRNPH3 STAU1 MANF CALM3 HSPA8 CCAR1 GNAS DCTN2 GIT2 SLC25A3 PSMC2 ITGA6 RPS5 TUFM C1QBP RPS16 PDIA6 UBA1 SF3B2 PTPN1 SNRPA HNRNPU DDX1 MTA2 CAST CAPN2 CDH13 IGSF8 EIF6 SHMT2 TSPO LIMS1 ACTR3 HSPA5 LRRC47 HADHB ELAVL1 DLD COX5A SLK EIF2S1 ENAH RPL15 MYL6 SND1 H3C13 ACLY PLOD3 SLC12A4 ABCF1 CKB ILF3 ERH SYNPO2 CELF1 HSPE1 RPL13 MATR3 MPHOSPH10 EPDR1 RBBP4 EMILIN1 HNRNPC RBMX VAT1 G3BP1 MYL12B ZSCAN26 H2BC3 GNAI2 P4HA1 RRP8 PABPC1 PSMA8 SRP14 MYH2 SLC25A6 RYBP CNOT12 XRCC6 HMGN2 DDX24 WNT16 ANXA6 TOR1AIP1 CDV3 PTGES3 DYNC1I2 STAT1 RPS15 SCARB2 PRKCSH FASN STAG3 HK1 COL3A1 TMX1 LUC7L2 VPS72 PLIN3 PBXIP1 RAC1 ARHGDIA TRIP12 RPLP0 HTRA1 RPL14 MYH4 PRKDC CAPZA2 RBM4 MYL6B RPS19 ABCF2 MPC2 RPS27A HNRNPR FLNC ATP1A2 PKM LMNB1 TXNDC5 RPL30 RFTN1 YWHAZ SMNDC1 DES KTN1 ACTN1 RBBP7 ACTA1 RPL36 CMAS RPL7A RBM3 S100A11 DDX6 PURA ATP2B1 CAPZB TUBB4B SPHK2 TMEM165 ITGB1 HMGA1 RPL35 RPL18A CAP1 MYH10 COMT ARPC3 TMOD1 STING1 MFGE8 TARDBP DDX5 SLC3A2 MYBPH MAP4 FUBP1 MACF1 MACROH2A2 RPL3 ACTBL2 ANK2 EIF2S3 VDAC1 EHD2 PSMB1 RECQL VTN RPSA SRRT KRT77 CNN3 HNRNPAB RALY UGGT1 ITGA7 RPS2 RRAS DBN1 TUBB6 RSU1 CRYAB ILK PHB1 COL5A1 RPL23 EIF4A3 FUS RPS6 DCLK1 TRIM28 NME1 TPP1 ACTA2 LDB3 ITGA4 DHCR7 SF3A1 HADHA CD44 HSPB1 OSTC PPIA YWHAB ARPC1B RPL21 RPS15A RNPS1 EZR RPLP1 DDX17 CCT8 PGRMC2 EEF1A1 HNRNPM AP2M1 SYT12 RPL10A AK2 PSMD2 ALPL SRRM2 XRN2 MLEC ZC3H4 TXNL1 SQSTM1 CNN2 PFN1 NDUFS1 CLIC1 DDRGK1 XIRP1 MTCH2 BCAM EIF4A1 IGF2R TWF2 SNRPB VIM FBN1 TAGLN NOLC1 ACBD3 WDR1 TNS1 AR MIF TOP1 ANKS1A NOP56 CD59 PRDX1 RPS10 DNAJB4 SDHA CDC42EP1 RPL23A SMARCE1 GYS1
